Paper: PMC8289997
Source: Rummagene, which extracts columns of genes from supplementary tables. Genes are given as human symbols even where the study used another organism, and not in the table's order.

Column: 41598_2021_Article_94316.nxml--Gene
Caption: very rare and high impact variants in the larger families with sequencing data from **3**  High-risk variants with MMAF < 0.001, CADD > 25 and shared by all family members within families of 3 and 4 sequenced individualsZNF563PTPRFPIWIL2FANK1SBNO2ZNF862ASIC3BMPERHYPKEMX1EPPK1KIF26APRR14PHLDB3LIG1ANKRA2ARAP1EOMESDAAM2YLPM1GALCGIPC3
Genes (22): HYPK, ZNF862, FANK1, SBNO2, ZNF563, ANKRA2, PTPRF, GALC, DAAM2, EPPK1, EMX1, BMPER, PIWIL2, KIF26A, LIG1, YLPM1, ASIC3, PHLDB3, EOMES, GIPC3, ARAP1, PRR14

Column: 41598_2021_94316_MOESM1_ESM.xlsx-TableS1-Table_S1_Variants_with_potential_pathogenic_effect_MMAF_0_01_CADD_20_and_shared_by_all_family_members
Caption: In the remaining 20 families, 544 variants in 521 genes were observed (Tables 2, **S1**)  Supplementary Tables
Genes (38): ZNF432, TTLL12, RAVER2, NEB, RTN3, ZNF138, ZNF615, RSL1D1, FANCM, ZNF546, PDE4DIP, ABCC11, ZNF563, EXO1, RUBCN, CYB5R2, VWA2, GRIN3B, DPEP2, SETD4, FER1L6, LHCGR, ABCC6, PIH1D2, ADGRE3, TDRD6, WDR87, CD3D, ATN1, FKBP11, FANK1, ALG10B, OR3A1, TDRD12, RAPGEF3, ADRA2B, RHBDF1, ATG2A

Column: 41598_2021_94316_MOESM1_ESM.xlsx-TableS2-Table_S2_Missense_variants_with_MMAF_0_01_CADD_20_and_shared_by_all_family_members
Caption: In the remaining 20 families, 544 variants in 521 genes were observed (Tables 2, **S1**)  Supplementary Tables
Genes (485): MPRIP, MRPS24, TNS2, EEF1AKMT2, RTEL1, SFXN1, SBNO2, OSBP, FBLN5, THRAP3, ITGB2, MMP8, SYNE1, ZNF470, SERPINF1, PITPNM1, CPED1, SPATA22, GIPC3, ZDHHC7, VWA8, SLC41A2, TRPV5, OR2AT4, FBXO41, HERC6, SLC37A1, CDH23, TRPC6, TCEA1, MAP4, SYS1, SPHKAP, GALR2, RPTN, TRIM55, ZZEF1, RECK, MTARC2, MOCS1, NUGGC, JHY, DDX10, WWP1, MBD1, DDX55, MYH2, AKAP8L, BMPER, XPC, TMEM182, HDLBP, C5orf34, MEIOC, SEMA4C, ARHGEF3, OR4L1, CHI3L1, MCM2, PEX6, SEMA6B, COL15A1, MUTYH, SEZ6L2, APLP1, KCNT1, PLEKHG3, PREX1, PIBF1, COPB1, COL6A1, AP3B2, QRFPR, TBCC, ENO1, GLYATL3, LARGE1, RFLNA, VGLL4, LATS1, ATAD5, UQCC1, PGK2, MROH1, FAM167A, CCR6, SEL1L3, PDE7A, XIRP2, FRYL, METAP1D, DOCK4, HCFC2, POSTN, ALPP, PSMD9, SLC35G2, ASB3, PPP1R14D, FAM81B, C18orf63, TRPM7, RGR, TAP1, UPK1A, SLC15A4, RIPOR3, MVP, SMAP1, PLEKHH2, BRME1, EPPK1, GSS, NUP188, SNED1, NOMO1, ZFHX3, NWD1, CCDC74B, CACNA1H, LDLR, PKHD1, CREM, RAB38, MPO, POLR3E, CEP120, METTL23, ANKRD13D, CTU2, FAABTP, NPTN, NSD3, PUS7L, CDH13, HCLS1, EML3, MET, SUSD5, ALDH3A1, GRM7, VEPH1, CALHM4, CHST11, SLC6A13, PRR14, DAB2, DET1, ZFYVE28, CEP131, DNAH14, EPHB3, KIF5B, VDR, KRT16, EMX1, LHCGR, ZNF276, SV2B, MGAM, DMBT1, IQGAP3, ADAMTS1, RAD54L, DYNC2H1, PDE5A, GLIS3, ZNF44, CYB5R4, HLTF, PLCB4, TRIM50, PSAP, APP, OCIAD1, SPNS3, CCNO, PAPSS2, CSMD1, ACAN, ENPP1, ABCA3, ADGRD1, VWDE, TMEM63C, CBS, MAST4, RSAD2, SEMA3E, ABCB6, GALNT9, PCBP4, ZNF28, WNK2, DHX8, ZNF799, MTDH, FBXL6, DAG1, IST1, BCAR3, ADCY9, CUTC, DNAH17, TBC1D23, CLEC16A, PSMD1, SLC27A3, RNF4, MC1R, GALC, CCN1, C1orf185, SRRM2, ATR, PHACTR2, RBPJL, NEMP1, TNK1, MYO5A, DOCK1, GPC1, PNO1, ANO2, ANXA11, PELI3, DDR2, MTFMT, RBM14, SRSF12, LIMS2, TJP3, PHKG1, ERI2, ANKRA2, ZFAND4, JMY, OR51B6, DCHS2, CAPG, TSGA10, PKHD1L1, JAK2, QPCTL, ZSWIM6, ATP5PO, TRIM29, ITPKC, KANK1, FAM131A, PPRC1, UTP4, PPP1R1B, KIF1A, ETFA, ZNF613, PICALM, PCNX1, ARAP1, NFRKB, CAMSAP1, C22orf23, LAMA5, EIF2AK1, MTMR10, DSCC1, FYB1, WDR19, SLC33A2, PRR12, TMPRSS9, VWA5B1, WWOX, ATP7B, H6PD, PDILT, ANK1, MYH8, MAGI2, TMPRSS3, MMP17, SPAG16, FER, FN1, NFX1, KBTBD11, OR1L6, RGL3, PCM1, DMXL2, IKZF4, OR13D1, TNRC18, HIRA, FRMD4B, KIF22, SPNS1, A2M, TMX1, MCF2L2, NXPE1, NDUFA9, GALNT1, ASIC3, CPPED1, TTLL12, LRIG2, LRP10, NIPAL3, IL33R, VEZT, MRPL4, CBFA2T2, TBX20, DSCAML1, RETSAT, PKD2L1, ADGRG5, ACADVL, HEXA, BPIFB2, DCHS1, PIAS4, SIPA1L2, NOL10, CDH24, OBSCN, DDX56, YLPM1, NECTIN3, WDR25, CAPZA3, RELN, DNAH1, MKNK1, MAP3K4, NOC4L, PEG3, ANGPT1, IL17RE, ATXN2L, CYP2C9, ZNF324, SCNN1D, UBXN1, CHML, STON1, BIRC6, SLC12A3, SLC6A4, ADAMTS17, COG6, LSR, ALKBH8, KIF26A, TTN, DYNLT2B, NF1, SLC22A5, COL6A3, PPP1R12B, EVA1C, ZNF37A, NCBP3, ARMH3, SYDE2, HIVEP3, ECD, ZNF875, TECPR2, KRT17, DBF4B, PKD1L1, PTPN22, VAV2, COL18A1, PLOD3, STK11IP, TMEM244, MYOM2, MARS2, OR9I1, PMP22, RTN3, ST6GALNAC4, CAPN11, LRRK2, NCOA3, DLG4, SERPINA12, TIRAP, BAAT, SORL1, DOCK2, AHNAK2, GMPR2, NTAN1, ACTRT3, DCUN1D2, CCDC88C, TMEM43, GREB1L, ARFIP1, ADNP2, OPLAH, TRHR, HYPK, OPALIN, SEC24C, RYR2, TM7SF3, UTP25, HTT, RAPH1, ITGB8, NT5C1B, ABCC10, RASSF6, SCN4A, ESCO2, EOMES, POGLUT3, INPP5A, CRYBG2, PLEKHM3, MS4A15, TARS1, GALR1, SEC62, DISP3, THBS4, LATS2, DIMT1, LGR5, CCDC159, MRPS34, THEM4, MYBPC3, KRTAP5-9, CSTPP1, HSPG2, RABL2A, LHX9, AGAP2, ANKEF1, TOR1AIP1, DAZL, TRIO, ZNF862, NECTIN1, CHRM5, RAPGEF2, PHLDB3, SNAP91, PTGR1, ZNF318, PIWIL2, TNXB, VSIR, POGK, DAAM2, TRANK1, PPFIA1, RIMS1, CARD14, REV3L, PTPRF, KLHL31, H2AC14, FAM135A, IDO2, SPRING1, ITGA11, ARL13B, ITPRIP, ZIM3, ANTXR1, INPP5B, FBXL22, RAG1, APOC2, SOX17, HLA-DOA, LRRC58, LIG1

Column: 41598_2021_94316_MOESM1_ESM.xlsx-TableS3-Table_S3_Recurrent_variants_and_genes
Caption: In the remaining 20 families, 544 variants in 521 genes were observed (Tables 2, **S1**)  Supplementary Tables
Genes (23): CLEC16A, CDH23, ALPP, PHLDB3, TNXB, CBS, PIWIL2, DMBT1, TTLL12, SERPINF1, LGR5, XIRP2, TTN, PKHD1, DNAH17, ALKBH8, RTN3, OBSCN, MYH8, VAV2, LHCGR, DNAH14, MAP4

Column: 41598_2021_94316_MOESM1_ESM.xlsx-TableS4-Table_S4_Variants_with_MMAF_0_01_CADD_25_and_identified_in_at_least_three_families
Caption: In the remaining 20 families, 544 variants in 521 genes were observed (Tables 2, **S1**)  Supplementary Tables
Genes (15): HTT, HSPG2, BRME1, MPO, ACTRT3, TNRC18, VWA5B1, PARP4, KRT81, FAM8A1, FANCM, SPTBN5, HLA-DRB1, LRP2, ZFAND4
